Paper: PMC12888151
Source: Rummagene, which extracts columns of genes from supplementary tables. Genes are given as human symbols even where the study used another organism, and not in the table's order.

Column: 10194_2025_Article_2229.nxml-Table_1-Gene
Genes (8): DRD2, CCL3, CCL4, CCL2, CCL7, CCL21, CX3CL1, GAPDH

Column: 10194_2025_Article_2229.nxml-Table_2-Antibody
Genes (9): AIF1, DRD2, CD68, CCR2, CCL2, SYP, DLG4, GAPDH, GFAP
